Paper: PMC10569960
Source: Rummagene, which extracts columns of genes from supplementary tables. Genes are given as human symbols even where the study used another organism, and not in the table's order.

Column: mmc4.docx-0-node1
Caption: Multimedia component 4
Genes (61): CELA3A, ACSL6, MS4A1, CD79B, CDK5R2, SLC1A2, CELA3B, BRSK2, PNLIP, FCRLA, CPA1, KRT6A, GRIA2, CD19, ABCC8, SNAP25, CELF3, ASTN1, CLPS, PTPRN, DUSP26, CALY, JPH3, AMY1A, CTRB1, CELA2B, CD79A, KRT5, CD22, RTN1, APOA2, CEL, PLA2G1B, CTRB2, MMD2, CYP46A1, REG1A, CPLX2, CELF4, CPA2, CXCR5, DEFA6, INA, KIF1A, ACTL6B, SYP, KRT14, CTRC, CACNA1A, CPB1, BLK, KRT72, CASKIN1, FCER2, APLP1, CELA2A, SLC8A2, MAGEA3, CTRL, ALB, SYT4

Column: mmc4.docx-0-node2
Caption: Multimedia component 4
Genes (67): CELA3B, TCEAL2, APOA2, SLC1A2, PTPRN, MAGEA6, KCNC2, PNLIP, PNLIPRP1, CD19, MMD2, UNC79, REG3A, SYT4, CELA2B, HCN2, PACSIN1, SLC8A2, CLPS, BPIFB2, RTN1, CPA1, SPTBN4, PLA2G1B, CTRB2, PEX5L, KRT73, VPREB3, MS4A1, NTS, CPB1, XKR7, KRT6A, ZG16, CDK5R2, KIF1A, CYP46A1, FCRLA, CXCR5, GRIA2, STAP1, CD79A, CELA2A, AMY1B, CELF3, SYCN, KRT5, TCL1A, CELA3A, DPP6, BRINP2, CD79B, CTRB1, SNAP25, PRSS1, TNFRSF13C, CELF4, SHISA7, SYP, INA, CPLX2, PDIA2, CTRL, CTRC, S100A2, FGL1, FCER2

Column: mmc2.docx-0-gene_name; mmc2.docx-0-gene_id
Caption: Multimedia component 2
Genes (55): CASP14, KLHDC7B, LIPK, KRT20, S100A2, GPR87, CYP4F22, MAGEC2, SCGB2A2, SLURP1, HMGA2, IL20RB, KRT81, FBN3, RHCG, A2ML1, KRT5, CST8, IL36RN, CGB8, CYP24A1, MAGEB2, DMRTA2, ODAPH, MRGPRX3, MROH9, HSPA6, INSL4, HOXC12, FGF23, MAGEA6, MAGEA11, ALPP, KRT6A, KRT14, PAX7, IFNL3, CGB5, IVL, UPK3B, MUC16, TGM5, MAGEA3, TNNT1, ARL14EPL, FOXL2NB, TMEM40, HAVCR1, SACK1A, UPK2, MUC21, KRT9, OR52E8, LIPF, KLK5
